Gene lists read by software from the paper's tables and supplementary files (Rummagene). Names were converted to human gene symbols, whatever the organism studied; row order is not kept.

Genes (34): AKR1A1 ALDH9A1 BLVRA COX15 CPOX CRYZ CYP7B1 DCT DCXR DHRS12 DHRS7 DUS3L FTH1 GLRX GMPR GSTO1 GSTO2 HPGD IFI30 KCNAB2 LOXL1 MGST1 MICAL1 NNT PIR PRDX1 RDH11 RDH8 RETSAT SNCA SOD2 STEAP1 TXN TYRP1
Column: 41598_2024_72031_MOESM4_ESM.xlsx-Sheet1-GO_0055114

Genes (5): AKR1A1 GSTO1 GSTO2 GSTP1 MGST1
Column: 41598_2024_72031_MOESM4_ESM.xlsx-Sheet1-GO_1901687

Genes (6): CAT GSTP1 PPARGC1A PRDX1 SOD2 TXN
Column: 41598_2024_72031_MOESM4_ESM.xlsx-Sheet1-GO_0000302

Genes (7): DPEP1 GSTO1 GSTO2 GSTP1 IDH1 MGST1 SOD2
Column: 41598_2024_72031_MOESM4_ESM.xlsx-Sheet1-GO_0006749

Genes (7): CAT CYGB GSTO1 GSTO2 GSTP1 MGST1 TXN
Column: 41598_2024_72031_MOESM4_ESM.xlsx-Sheet1-GO_0098869

Genes (8): ABCC2 ATOX1 CYGB HMOX1 IDH1 MBL2 NUDT1 PNKP
Column: 41598_2024_72031_MOESM4_ESM.xlsx-Sheet1-GO_0006979

Paper: PMC11401838
